Source: Rummagene, which extracts columns of genes from supplementary tables. Genes are given as human symbols even where the study used another organism, and not in the table's order.

Genes (1436): SNTG2 WTIP TSPYL4 PEG10 HEATR5B IER5L CSMD2 HBZ COLEC11 MPIG6B PLXDC1 CBLN1 NANOS1 SYN2 MAPK8IP1 KCNIP4 CDKL2 SPATA31H1 GOLGA7B HAVCR2 C10orf95 SLC22A17 GPR27 GLS2 CAMK2N1 VWA3A PITPNM1 NRG3 SHANK3 SLC16A14 INPP5J MUC3A DYNC1I1 GDI1 PAK6 LRRC26 RBM18 C1orf21 ADGRA1 LMNTD2 RAB1A ITIH5 PHACTR3 BTBD8 VAMP2 MAP4 GBX2 FLRT1 PRRT4 RIPPLY2 SYNGAP1 SCN2B CORO1A KHDRBS3 DNAJC6 PTGER3 DLG4 ENDOD1 CAMSAP3 PDGFA TLE2 ZNF774 TCEAL7 GADD45A NT5C1A BEX2 MAP1LC3A RETREG2 PYY SLC6A17 OR2L5 ZBTB4 JUND SGSM1 EIF4E3 OLFM2 MTHFR PFKP FOSL1 IGSF10 PLPPR2 F12 APOA1 TMEM240 ISM2 GIPR MID2 PDZD4 NFKBID ESYT3 INPP5F NR4A2 WNT9A C2orf80 MAMLD1 SYT11 GABRB2 SLC24A2 AKR1C2 RNF157 MATK PIP5KL1 CCDC32 CAMK2A IL1RAPL2 ABCG4 ATP1B2 HINT3 GJC2 GABRA1 RBMS1 JADE2 FBXO41 CDK5R1 STPG4 FCRLB KANK3 LRRTM4 SLC2A13 LDLRAD4 IGSF22 GUCY1B1 MGAT3 ABLIM3 GRID2 PCDH10 RFPL2 SEMA4A SEPTIN3 GNG3 RELB ANKRD36C STYK1 GABBR1 PPFIBP1 LRRC4B MACC1 CRACDL RNF228 SH3BP5 ZNF597 MUC7 RBP1 ZNF583 DACT3 ZCCHC18 CFAP90 TMEM271 PNMA8C TBC1D10A GSTM5 PDE3A C1QTNF4 ERVMER34-1 CSGALNACT1 BEX5 TRIM46 HTR5A SEPTIN6 GLIS1 ABTB3 PPARG SHISA5 PDE4A RLIM MLLT11 DCUN1D3 DPYD EEF1AKMT4-ECE2 PPFIA2 SRCIN1 GNAO1 INAFM1 NR4A3 APOE H2BC21 TMEM132E CNRIP1 SPMIP11 BCO2 LRRC23 GMFG HBQ1 SCMH1 LINGO3 FCHO1 DRC5 GDAP1L1 HERPUD1 RASGRP3 LRRIQ4 TMEM225B TTC9B DNPEP SNCB RNF149 LRRN3 TDRD12 RIMS4 PRICKLE2 SLITRK3 SYNDIG1 ETNK2 UNC5A LHX8 ZNF385B TINCR RUNDC1 PIWIL2 KIF3A GOLT1A CKMT1A HCFC1R1 KLF4 C12orf75 IRGQ CACNA2D2 SULF2 FBXL16 SMARCA2 PNPLA8 LGALSL RGPD6 SPATA16 SEPTIN12 KRT222 RNF11 CLTB NEURL1 ACTN1 VWC2L DUSP15 SIK2 CTIF RAP1GAP PSD FGF17 ADAM12 TMEM191C CCDC186 MYADM CSMD1 GPAT3 PPP1R9A DUSP4 TMEM191B LAMB3 NPPC ITGA8 CYGB RYR1 NDRG1 GNB5 DYRK2 RNF217 CBFA2T2 FXYD1 DKK3 ZNF275 CDH9 TSLIG3C SPMIP1 FHIP1A STX1B RFK MORN5 SMIM18 ADGRL2 GRIN2B FBLIM1 PARP6 SLC25A41 AGAP3 OR1F1 SLC6A7 GIT1 ECEL1 NBL1 C12orf76 DGAT2 PPM1K TBC1D30 SHANK1 KIF17 MN1 RHBDL1 OCIAD2 ROBO4 NTRK2 P2RY14 GABRA3 MRAS KCNK3 CYP4X1 JAKMIP1 HIP1R ABHD5 PGM2L1 TESK1 FABP3 CHGA GRM5 DLGAP3 YWHAG PHYHIP C10orf90 CASKIN1 CHL1 TEX46 CARMIL2 JPH4 CAMKV SLC4A10 RGS14 PKD1L2 SPTAN1 RRAGC ABR SLC27A3 MIDEAS ICAM5 SOX18 ELF1 PTPRN EEF1A2 HIC1 NMNAT2 ZDBF2 CXXC5 KCNA3 PREPL MNT FLRT3 APBB1 ADCY9 SLCO5A1 ACOT7 RAB3IL1 DPYSL3 NICOL1 CHRNA4 SEMA4F LY6G6C HDAC5 FAM167A NHSL3 AP2B1 LRRN2 SLC39A5 TENM4 FOS ARID1B RAB3A KLHL36 GRHL2 TBC1D2B TLCD2 SCX KCNH4 ARID5B KCNA5 GPRIN2 MAPK8IP2 NOVA2 PPP1R18 SOWAHA LUZP2 TLE6 INSRR PDXK C1orf162 PNMA8A RAB14 PIANP FAM131C STXBP1 GPX3 GAGE10 MAST1 ZNF483 ELMOD1 DTX1 ST6GAL2 TPD52L1 SHISA9 GPRIN3 HBEGF TVP23A ARHGAP10 GRIN2A AKR1C1 VPREB3 PRKCI MAP3K6 FCGBP MXI1 SORCS1 TCEAL5 FOXJ2 PPP2R2B FAM234B SYP CCDC184 FAM153A GPR26 HCN4 PPP3CC IL27RA RBP4 C11orf87 GABRB1 ADGRA2 MSL1 CRYM ACTN2 FUCA1 KLF2 CAMK2N2 YIPF7 BIVM AKAP14 PLA2G4C PITPNA SCAMP5 OR2H2 IL13RA2 TMEM151A PLEKHH3 SHC4 RAPGEFL1 THBS2 OPCML RGS7BP TRPS1 RLF KCNA2 LRFN1 BEND6 ABCB9 CAPN5 RGS4 JAK3 GPR149 KCNF1 KCNJ12 UCP1 PJA2 YPEL4 ATF4 PURG EGR4 PRICKLE3 SYNGR3 USP53 PCDH1 MISP3 JUP FBXL2 NAPB C2CD2L MROH1 COXFA4L2 PCDH19 ASIC2 CRABP1 ARHGAP44 CBARP BCO1 GREM2 IFNLR1 BRI3 CEACAM21 BAIAP3 NECAP1 RRAS2 NHERF2 GRID1 TSPAN7 NSMF RAB26 PCSK1N SLC6A15 TNNI3 ELFN2 ADGRL1 OPRL1 TUBB2A YWHAZ ZNF555 PTPRU POU3F2 KIAA0930 SYT5 FRY CACNA1A MAFK UBASH3B RASA4B P2RX5 FAM90A1 FEM1B RASGRP2 LMO4 PKIA PHEX ARHGAP18 FUT3 PPP1R13B CPNE7 STAC MATN4 FAM246C NSG1 CCDC85A BICDL1 RIMBP2 VTI1B NRG2 CAMKK1 CNNM1 SERPINE1 NPAS4 CPEB4 AGAP2 LGI2 MEF2D HSD17B1 NUDT3 SLCO2B1 SHFL ST8SIA3 NEXMIF WBP4 RASGRF1 C18orf32 MAPT RAPH1 FOSB VEGFA SSBP2 ANKRD7 SIAH3 ZNF697 FBXL19 GRIK1 MEAF6 NGEF RASSF2 FRMD4A ATAT1 CCNH GPR85 APBA1 REM2 TRNP1 NSG2 SIRPA IPCEF1 NDNF ENC1 UGCG DNAJC12 LIN7C SLIT3 ACAP1 TDRP TNRC6C PRNP ZNF185 ZCCHC12 HK1 DUSP7 GFRA2 RGS8 RSPO4 TMEM167B PODNL1 PSPN NOS1 SCRT1 FBXO2 DIAPH2 PPARGC1B IQUB PPP1R9B PIGZ OPTN PGLYRP1 SV2A KIF21B JARID2 ATP2B3 CPNE5 ZNF281 ARID3A PITPNM3 PHLDA2 COL5A3 SESN1 PLPPR5 GFOD2 SCN3B TMEM35A TMC7 CBX7 SLC8A2 CTNND2 TSPAN13 SLC30A10 SCN1B SPTY2D1 RBFOX2 TUBB4A KCNT1 KLC1 PRRT1 VEGFC FAM163B HTR1E PRKCB NECAB2 BSCL2 SPTBN4 CACNA1E CNIH2 TMEM130 MMD2 KCNJ9 NCS1 IER3 PTPN5 SNX32 KIFC3 LAMA3 BCL2L11 TUB CPXM2 GNPTAB TRIB2 MT3 SAMD3 PDE10A SNX31 GPR3 ADAMTS5 EGR2 SCAMP1 MT-ND5 CALY CHRNB4 HAVCR1 EPS8L2 VWA5A ANKRD20A1 HJV PPP4R4 TNNC2 CACNG4 FGF9 ATCAY HCRTR2 ARMCX3 AJM1 SYNGR1 HTR4 SYT3 PDGFB MRTFA SLITRK5 LYNX1 TLCD3B FLNB RTN2 UCN THRA GRIN2D GLYAT DDN ZBTB11 STX12 SH3GL2 FADS3 GJD2 SBK1 KCNA4 FABP6 RNF208 SLC1A2 TH SCARB2 CACNG5 LRRC56 NRXN2 FUT6 KCNH5 ATP1A3 IQANK1 KCNQ5 RGL3 FAM219A POU6F1 HSF4 ATP13A3 H2BC5 SPRED3 SNAP91 BRINP2 CYP2D7 EPHA6 BCL9L GPR61 FAIM2 NAMPT CPEB1 ACAN ACBD4 GEM C4orf33 RHOQ SLC35E4 NANOS3 DSEL MORN4 MAGEL2 NAT16 PRKCH CELF5 MBNL2 ZDHHC2 MAPRE3 GARIN5A SEMA6C GRIK5 STAT3 CPLX2 MED12L ASGR1 RASGEF1A RELL2 PSD2 CNTNAP1 TNR TPPP GAS7 AMER3 TMEM200A PANX2 FEZ1 TF MALT1 FAM163A SPATA2L NTM TMEM156 KBTBD11 NPY1R SYNPR PPFIA3 GORASP1 PRSS56 CYB5D1 ATAD3C KCNJ3 RAB6B ARHGAP24 OCM MAP7D2 SAMD14 RAB39B INKA1 KCTD8 ZFYVE28 CNTN1 TMF1 USP36 GNAZ PER1 SPAG4 SPSB4 SCN2A LRATD1 PJA1 LAMP3 NIBAN2 ARHGDIG KCNJ4 CACNB3 MACO1 CMTM4 LY6G5B ELAVL3 ADARB1 CRYL1 NALCN CEP170B HS3ST1 PDE4DIP CRLF1 DHDH CYRIA TRPC7 ROBO3 RCAN3 DENND1C COMTD1 SACK1G TXNDC16 CALM2 CARD19 PIM2 GABRB3 CHST8 SLC1A1 SHH LOXHD1 YPEL5 CELF3 AMIGO1 NKAIN2 RGPD2 DUSP8 ETS2 HOOK1 HES7 TMOD2 PGAP4 ST3GAL5 RBM11 SCGB1A1 SNPH CNTNAP2 KIFC2 GRIN1 PPP1R1A TMEM179 DDIT3 ZNF467 KLF10 ACHE PLD6 SLC9A7 TTLL9 COBL ESYT2 UPP2 RAB6A ZNF264 SMPD3 B3GNT4 SMIM10L2B VGF CHD3 SLITRK4 KCNJ11 SCRT2 SYNPO2 GPR171 MARCHF4 CSNK2A2IP BATF3 ENPP4 SUSD4 TRMT9B CDKN2D GNB2 DNAJB5 ITGBL1 AFAP1 INSYN2A DVL1 NCALD FAM8A1 IER2 MEIS1 SERTAD2 CMIP FRRS1L CDK5R2 GLCE GABRA6 PABPC1L2A NME1-NME2 SLC39A14 IQCN CSRNP1 MCRIP2 N4BP3 ZNF331 ARG2 PRKAR2A FAM131B PPP2R2C CCNB3 TAFA5 KLF16 LBH SYN1 PHF24 HAGHL GP6 ELOVL7 AFAP1L2 PPP3R1 PAQR5 SCGN MESP1 PPP2R5B HMGCLL1 LONRF2 EXOC8 GRM1 IFFO2 EGR3 TUNAR INSR BASP1 PITPNM2 MMP24 FAM169A TM2D3 GNL1 SYNM CORO2A ALOX12B CYP46A1 POLB SLC41A2 CYLD ZBTB38 TRIM67 ANGPT1 MGAT5 SNX10 NTSR1 EFNA3 PLK5 ZIC3 MTURN GDPD5 DPF1 TESMIN NACAD AHNAK2 ALCAM CHGB WDR37 MAP1LC3B2 STK35 NPAS2 ENPP5 CAST JDP2 KIF1A FBXO45 ZNF556 CACNA1B STAC2 IL10RA TES KLRD1 TNFSF9 DGCR6 NXNL2 ANKRD34A SLC25A4 GABRA5 KIF3C PIM3 LORICRIN PLCD4 SULT4A1 ASNS NIPAL3 KLHL4 GBX1 ACTL6B MET MAP3K9 EFNB3 PRCD SDC3 TRIB3 CGA COL26A1 PKD1 DISP2 MAFF KIAA0513 EXD1 PCLO TRIB1 TMEM74B SQSTM1 SHISA8 MSANTD1 NPB HPX ENO2 PDE8A ADRA1B LRRC36 NLGN4X KIFAP3 CCDC92B FAM43B GABRG2 CAMK2B VPS37D ZNF540 AMN1 CRTAC1 SMIM29 PHTF2 ELFN1 SLC22A7 EPB41L1 H2BC6 ASPRV1 LONRF1 RIIAD1 CIB4 LDOC1 PRKAR2B B4GALNT3 GSG1 PWWP2B LURAP1L RTP5 TMEM266 IQSEC3 ARRB1 DOK4 TENT5A CABP1 TUBB2B LPCAT4 ST7 RAB11FIP5 CACNG2 ASPHD1 TSPYL2 C4orf50 CARTPT SGK1 CGREF1 RUNX1T1 GAP43 RAP1GAP2 RHCE TMEM59L ATP6V1G2 GOLT1B PIP4K2B ATXN7L3 SYCE3 A1BG C2orf69 ANKRD46 IL6R MCF2L2 ASIC1 DNAH2 MAST3 HEXB ADAM11 GLB1L3 SPRYD3 ADORA1 APLP1 CREG2 NXPH4 SIK3 ERICH2 SLC12A5 GRIK2 HCN2 DUSP3 XKR7 CNTN5 PRR5-ARHGAP8 SAMD10 FIBCD1 ALOXE3 ZBTB21 FAT4 FITM2 RASSF7 REEP2 STRC LYST SLC52A1 PACS1 PKNOX2 PDP1 CLSTN3 MAP3K21 TSHZ2 CCDC62 COBLL1 NAV1 SORCS3 RIMS3 APBB2 SH3GL3 RASD2 ADCY5 BLCAP TMC6 TBC1D25 LVRN TMEM14A N4BP2L1 RAPGEF5 SERINC1 SLC28A1 NOL4L KCNJ6 SGK2 KIF5C SPRN LHFPL4 HOMER1 CCN3 MAP7 EPB41L4B HIVEP3 HPCA GCHFR FIGN MEF2C CPLX1 TGFBR3L L3MBTL1 NAP1L5 TMEM229B PPP1R15A LRRC73 ZNF549 STX3 SLC6A12 IRAK2 RUNDC3B TSC22D3 GNAL SLC22A14 NGFR ADAM19 ATP1B1 NECTIN1 SLC30A4 CDH22 LINGO1 FKBP1B COL21A1 SLCO1C1 OTUD1 ZNF699 RAB11FIP4 EPHA8 CLEC2L PPM1N HPCAL4 DENND4A SCN3A FAM229A SLC2A3 UNC13A CKMT1B ALLC GAN PDE1B SEZ6L2 CFAP221 LRRTM1 REEP1 PLXNA2 NDRG4 C17orf100 KIF26B TBC1D9 KCNE4 CSGALNACT2 TIPRL ATP6V0C LSM11 CNDP1 TTLL11 CADM3 MINAR1 ASB18 SH2D3C GCKR BEST1 IQSEC2 FNDC4 PACSIN1 GABRA2 INPP4B INA SH3KBP1 HRK MATN1 ARAP3 GALNT9 NAP1L2 ERFL IRF2BP2 TCEAL2 TUBA4A CCDC38 PIK3C2G SHISAL1 DCX LDAF1 MAP4K1 FXYD2 NUP93 DIRAS1 PTCHD1 FRMPD4 NCOA7 MYO1D CEBPB C1QL4 FOSL2 JUNB WNT7B CACNG1 ZC3H12D CACNB1 PTPRR FXYD7 KCNC4 TNXB MGAT4A SLC22A15 CATSPERB SLC5A10 INSYN1 DRD1 RADIL VIPR2 AVPI1 PELI3 COX17 GRB14 EIF1B TMEM52 DUSP26 PTPRE TZMP1 SHISA7 DMTN MDGA2 BAHD1 JAG2 AHDC1 STARD10 NFIL3 ADCY1 TSHZ3 LPA GABARAPL1 DUOXA1 OAT PAQR9 ATP8A1 MLXIPL ANO4 SYT7 GPR153 CHPF CHRM2 HRH2 NATD1 KCTD12 VSTM2A AGTR1 ADRA2C HTR7 ANKRD29 TRPM4 GABRA4 COX7A2 LRP1 SPOCK2 SAMSN1 RGS7 MPP1 SEMA3F TMEM63C SH2D5 MAPK4 L1CAM FOXO6 ADARB2 ZNF778 CBFA2T3 ITGA3 FMN1 SLC8A3 DOC2B HS3ST2 NTRK1 ANK3 HIVEP2 CIITA PABPC1L2B HECA C1QTNF12 OSBPL10 TCEAL6 ACOT12 TCF20 KCNC1 GABRG1 BEGAIN GPR12 GUK1 GABRQ C22orf42 ZNF804A ATP6V1A HSF2 AOC2 SLC15A4 ARL8A STMN2 LRRC7 LY6H SPINT2 RINL COL25A1 RUSC2 RASAL1 ANKDD1A TMEM151B SOX15 RHOBTB2 ABCA3 LIN7B SERTAD1 JOSD1 SYT13 NWD2 SMAP2 CHD5 ZNF365 YWHAH ST6GAL1 SIK1 SLCO4A1 KNDC1 SEPTIN4 JAKMIP3 MCF2 RALB GRM4 COL13A1 HSPA12A IGFBP3 PLEKHA5 NFASC GADD45B SLFN5 CACNB2 NPR3 NKRF RUNDC3A TTC13 CORIN ASIC4 DOCK9 UCHL1 LGI1 MAJIN DIO3 TMSB10 SNCA NUDT14 RHOB RNF220 CXADR MTUS2 AURKC CAMK1G VAV3 NRP2 KCNK9 CBX4 CLIP3 FBLL1 KLF6 SHANK2 ADAP1 MBP KCNB1 FAM241B VPS26B ATP6V0A1 GALNT11 PTBP3 CDC42EP3 TMEM91 VASH2 TBC1D24 CCKBR PLPPR4 PLEKHD1 STMN4 SPNS2 SLC7A14 CIMIP7 PRL TRIM3 NR4A1 KHDC3L CSMD3 TMED7-TICAM2 APBB3 MVP THSD7A EIF2AK3 IRF2BPL ACSL4 SHISA6 SNAP25 SPDYE16 UTP23 SNORC DSCAML1 NYAP1 PRRG2 MAPRE2 CYP4Z1 RASGEF1C
Column: 41398_2026_4396_MOESM7_ESM.xlsx-Table_S2-B3_projection_interneurons_3

Genes (1454): RPS3 KLHDC8A ODAD2 CXCR4 FAM114A1 S100A11 TMEM161A NEDD9 MYOZ1 HILPDA ITGA6 TTC22 GREB1L TRIP6 EAF2 ADAMTS8 LDHA SLC9C1 LRRC51 RTL4 ANKRD65 RPRML FOXO1 PLD1 TENT5D GPX1 ACSBG1 MTAP ZSWIM2 ENOSF1 CHST14 DMKN ZNF511 PRR5L SULT1C4 MDFI RPLP0 EVC2 CFAP99 ADHFE1 SHISA2 E2F7 SERTM1 SOX9 IQGAP2 CA12 DNAAF6 DDX60L NOP53 RPRM AHCY MICA EYA4 HSD17B10 PDPN GNG11 SYPL1 UHRF1 PIR NLRP1 RBPMS2 ABHD15 DYDC2 ANP32B NR2E1 NEK6 TONSL WWTR1 WFIKKN1 TEC IPO4 SDK2 MCM4 ANXA5 MEPCE TFAP4 INMT AKR1C3 MCM6 CA14 STEAP1 COL14A1 TFPI2 AMOT BANK1 CACNA2D4 PRRX1 PRPS2 C1QTNF2 ENO1 ARHGAP42 DRD3 CLPSL2 HSD17B13 CRIP1 CPA2 CCDC80 SOX7 SPR SLC4A2 KANK2 CD82 LITAF GYPC CLSPN APOLTP PLAUR APRT MID1 SDC4 ENPEP HLA-B RAB32 ACSS1 FAM81B H3C10 SLC12A9 PGM1 SALL3 IFIH1 USP51 PDLIM1 TNFRSF1A KLF15 SH2D2A RGS22 CFAP45 FGFRL1 GOLGA8R TOX3 TJP2 TUBB8 POGLUT3 MOXD1 FEN1 PLAGL1 NPSR1 CFAP65 GSTP1 ACOT11 ZNF726 TGFBR2 RFXANK HYKK LRMDA QPRT DLK1 CCDC110 BTBD19 RGS6 TTC38 ARHGAP36 E2F1 EBPL ZBTB12 GPR50 PARVA VAMP5 PRDM5 ARHGEF16 BTC SYNE2 SOCS1 EEF1AKMT4 METTL1 EIF3G CDC14A TTPA MYBPC1 CENPK ANXA1 LAMA4 MSRB1 LRP2 EPHB3 PRDX4 TMED1 RIN3 PLEKHA4 RCL1 PLSCR1 CCNJL EGFLAM CXCL3 STON1 SDF2L1 MAP7D3 GOLIM4 JAG1 SIX3 DRC12 ITGA1 FOXG1 RIBC2 NR2F1 HYDIN AKAP7 TP53I13 SPON1 SLC25A35 HERC5 LPAR4 SH3BGRL HEPHL1 CYB5R2 PBXIP1 VAX1 PPP1R3B RASL12 PGCKA1 PRXL2C PARP9 PGM2 NASP RGS10 DACH1 CRB2 ENPP6 SFRP1 PTRHD1 ZNF724 ASB2 HNRNPA1L3 PLAC9 LAP3 HDC AGPAT2 ATP5MC2 BAMBI FAM110D EEF2KMT FGF7 TMX1 HSD17B6 NOTCH3 AMPD3 NOTCH2NLA MAP3K8 MX2 NOTCH2NLC PMF1-BGLAP RAI14 PRDM16 CTSC DNASE2 TEKTL1 C1QL3 HMGN3 PLAAT3 GHRHR ABTB2 FRZB MBIP PLEKHB1 SFT2D3 ASB13 GAPDH TLCD1 CTF1 MCUB WDR72 RRP9 DPP4 RPGRIP1 EQTN HAL LIPT2 HSPB1 TANC1 NIPAL2 WFDC10B BTN3A3 RWDD3 CCDC102A ADGRG6 STON1-GTF2A1L MCM5 TNS3 INPP5D COL4A5 ECI2 HOATZ WDHD1 VIM DTL ST8SIA1 ANXA11 WLS APOL2 PMP22 LRIG1 PGRMC2 ABRAXAS1 SAMD13 LRRC3C BCAR3 NR2E3 PAICS LRRC74B WEE1 TRABD2B DECR1 PLEKHH2 WIPF1 TMEM216 CD96 TGIF2-RAB5IF ITPRIPL1 GGTA1 FMO4 KCNJ8 PI15 NXPH2 NFIA MUSK POMC EDNRB STARD6 TMEM63A APOBEC3F SHH HMG20B NOTCH1 SLC35D2 IGFBP2 VMAC ADAMTS3 PIEZO1 NME4 CFAP299 TSPAN12 NLRX1 IGFL2 NT5C HMGN5 HES5 THOC6 CCDC33 DYNLRB2 SLC25A21 THNSL1 FLVCR2 TNFAIP8 TSPAN10 GAB1 AEBP1 EMP1 MAP3K20 MEI1 FAM181A AGTRAP CCND1 SCARA3 CDC45 LRRC9 TSPAN18 ATOH8 PDGFRB C1R DNAAF3 RPS2 EFEMP2 CFAP58 LPL C11orf16 MAPKAPK3 SALL2 MCAM RAB31 EPDR1 PCNA TMEM106A FANK1 ORC1 CERKL METTL24 KLHL34 HNRNPA1 CMBL MSRB3 PPIB BMP7 SNRPB WDR76 CFAP126 CIMAP3 FLNC SLF1 BMPR1B POPDC3 HAUS4 CHEK1 CLIC1 SNRPA ANKRD18B CHST3 TIMP1 LYVE1 LDHB PGM5 EFHD1 LCT TMEM204 CELSR1 EZR MAP1LC3C OSTC HNRNPF KRT18 IKBKE MRPL23 FAM111A TGIF2 PPP1R17 CDK4 RHPN2 LHX2 CHAF1A PPAT MEGF10 IRF7 CNTLN MARVELD1 FBLN7 IGFLR1 XRCC3 LTBR AKAP13 TSBP1 MCOLN2 CLNK CFAP54 THBS1 TRAF1 LGR4 NKX2-1 SLC26A7 LACTB2 PLIN2 GNG5 PRELID2 TNFRSF11A CD74 HOPX KCNE5 DOCK8 H4C11 KNTC1 SHMT1 DCST2 SLC16A1 FUCA2 IFITM3 RPE65 ADAMTS9 TTYH1 CTXND2 OR5V1 ITGA2 DMC1 RAX SPATA18 RBM20 STK3 DSC3 VCAM1 COL27A1 COL1A1 HS3ST3B1 RTKN ROR2 PRDX6 SLC5A9 TCF7L1 OTX2 TRIM5 UGT2B7 ID1 MCM2 GRAMD2B FGF22 PAOX FYB2 POLE PTPN13 MRPL11 ADGRE5 GINS3 MBOAT1 LAMC3 PUS7 RPS6 COL2A1 MYO1E TMEM177 GINS4 RAB34 CPXM1 C2orf72 FRMPD2 MMS22L LIX1 ATP10A FCRLB FAM86B1 LRRC10B CTDSP1 COL11A1 PRELP CTNNA1 STARD8 COL1A2 C1RL CLDND2 MTMR10 MTFP1 ARHGDIB SLC25A43 COL8A1 SLCO1B1 CCNE2 BAG3 KYAT1 TIPE3 SHROOM3 ID4 FAM181B FSTL1 PLTP CMTM7 KCNJ10 ECRG4 INPPL1 RIPK2 ARLN PLSCR4 CAV1 RASSF4 CSRP2 CFAP144 NFATC4 AHNAK MRC2 TRIM56 CFAP47 ARHGAP15 TEAD3 MSI1 DCT CDH11 ELN GRPR AMELY F3 CHAF1B MXRA8 PLEKHG4B TMEM238 UACA NOX4 PARP14 EEPD1 FAM13A PLCH1 ACADL COX6B2 C5orf63 LRR1 CHST6 TCF7L2 PDZRN3 NPC2 SH3BP4 ADAMTS12 SLC12A8 CPAMD8 ARMC3 ACRV1 MYCBP PIERCE1 PYGL RILPL2 PLA2G3 SERPINB1 EDA2R SOSTDC1 P2RY1 NBPF14 CCDC8 TNFRSF10A ALDH1L1 PDLIM4 CCDC60 CYP7B1 SLFN13 TP73 SOX5 ANO7 HTRA1 GPX7 MED11 SLFN12 TEX15 TEAD4 DCDC1 NRK NME2 MAPK15 TMEM100 AR SLC12A4 PTPN14 MYB MCM3 FREM2 DRC7 RHCG SMIM10 ARHGEF28 SKIDA1 ROM1 CISH NT5DC1 TSKU ILDR2 FANCD2OS FAM107A NOTCH4 SMPD2 SLC4A4 RARRES2 IGDCC3 RBPMS AMACR PREX2 MCM7 EGF MFGE8 TMPRSS5 BRIP1 FLT4 GNGT1 MID1IP1 HAUS8 TMEM243 AIF1L LRP4 SORBS3 C16orf89 CDCA7 DPPA4 BMP8B LPO GLYAT RSPH4A SMO ACAA2 TTLL2 FGFR1 ECHDC3 RSPO1 CST3 ABCC9 ABCB11 SOX13 DMRTA1 CALR FYCO1 S100A13 PDK4 PTPN7 CYBA TRMT2B PMP2 NTN1 ZNF114 EXOSC5 CCDC178 SDSL SYTL1 NKX6-2 PREX1 ITGAV PKM FZD2 IL13RA1 FIBIN ME1 TGFB1I1 HELLS CDK2AP1 RGCC TEAD2 NOG NUDT7 MLC1 NFIX LAMA1 MDH1B MXRA5 NBPF26 VRK2 COL4A6 CFAP52 NR2F2 TMEM97 ACKR3 ZNF730 BTN3A2 NXT2 ZC3HAV1L DPH2 GLUL RHOD CFAP57 ADH5 LHFPL6 HS3ST3A1 DYRK4 CACHD1 CD109 LRRIQ3 RPP40 PTGFRN AXL PIH1D2 YAP1 CDCA7L DAB2 TBL1Y DSN1 WNT5A SIPA1L1 NPAP1 SCHIP1 COL9A1 ALDH9A1 DPY19L1 MTARC2 RAB36 SARS2 ABHD4 RDH5 GPX8 GHRH DNAAF1 ADGRG4 TMEM109 GSTZ1 CYP1B1 UNG S1PR1 WNT9B PARP1 SERPING1 LLGL2 TPM2 SLC39A8 ANG TNN GLIPR2 STK17A FGFR2 SPATA17 CFAP141 ARHGEF19 HSPB6 CDK2 CHRDL1 KANK4 CDC6 RSPH1 HMGA2 RPA2 NAALADL2 EFR3B COL5A2 ITGA5 FKBP9 ACKR2 NIBAN1 CCL2 MEI4 STRA6 YBX3 RFTN2 CPED1 RP1L1 CDO1 B4GALT7 PARP12 TTYH2 PLOD2 DNAI2 CAPN6 SLC2A12 PMAIP1 MTARC1 TYW3 SELENOP ENTHD1 LRAT HEMK2 ZNF816 TCF19 PLA2G4A FAM186B DUSP23 RIOX2 LCTL TP53I3 CRABP2 RFLNB MOV10 KCNS3 SPEF1 KIT PNMT LHFPL1 SLC25A48 RFC2 RANBP3L PLIN3 XKR8 PARP4 HES1 FABP7 PLCE1 LIPG GYPE TSLP HESX1 FRK C8orf48 KCNK10 PCDH18 LDLRAD3 MERTK ROR1 STAB2 CNN3 EXPH5 SLC1A3 PLEKHG1 AK4 SOX21 EMP3 RAB13 RIDA METRN PTER ACAD11 CRH TSPAN6 APEX2 DAPK2 AKR7A2 CLIC6 DAPL1 SLC39A1 CRYGD ATP1A2 FBLN5 AKR1D1 DCTD CTSF MITF ZNF837 GCNT4 GLIS3 INAVA EFNA4 CSF1 CENPH ITPKA SPMAP2L FAM47E-STBD1 ISOC2 MDFIC TXNIP CNKSR3 PRR29 CXCL12 PSMG1 IQCM EFS CLN6 RNASEH2A REST SERPINH1 DNAH8 JAM2 PKN3 C1QL2 SSH3 BSG ETV6 PTN ANKRD35 DERA VEPH1 EPHB4 PDIA6 CNFN DNAI3 HK2 WT1 GPR17 CDH6 GJA1 RASL11B ARHGAP31 PRDX1 RGR CREB3L4 RCN1 PRTG SCRG1 TIPIN CCN2 LPAR1 CALD1 FAM111B EMCN RPSA2 HAS2 EEF1D ERMN MCM10 SMOC1 LGALS3BP HAPLN3 MECOM SLC43A3 NTNG2 HEY1 CYYR1 MBNL3 HINT2 FAM89A TGIF1 FGFR3 OAF NTF3 GATM PLEKHA7 VEGFD SIX5 GSN FPGT DHRS3 NKX6-1 ALYREF RFC4 ZNF219 CYTL1 CAV2 PROSER2 NPY2R MBOAT4 OTX1 PIGW RFX4 DSC2 MGST1 MACIR MAOB IKZF1 ADORA2B FBXW9 PLA2G2C RAB7B MYORG DKKL1 CD44 SMIM5 BCAN NECTIN3 PDIA4 THNSL2 SFTA3 METTL27 ACTG2 MUTYH TMEM45A ST6GALNAC5 CFAP74 LIMS2 ESPN CCN1 CLCF1 CCNE1 DLC1 SOX8 CLXN COL10A1 CEBPD JSRP1 GATD3 MYOM2 PDLIM3 CFAP300 HYAL3 TRIM45 C2orf81 MYH2 HEBP1 MASP1 CYS1 ZNF90 HSPG2 MYOF HAPSTR2 FJX1 PLPP3 RSPO3 C6orf141 CYP19A1 PRSS23 NPM1 TOR3A HLA-C HAUS7 EVA1B CMKLR2 ZC3HAV1 VGLL3 PEX2 EMP2 XRCC2 ERBB2 RREB1 EMG1 PODXL TRPM8 BARD1 CBS ENKUR FKBP5 LDLRAP1 CXCL14 STPG4 ZDHHC12 PROM1 NUP62CL GSX2 ORC6 CMTM3 GM2A KRT8 FCGRT PDLIM5 NHSL1 SYK CCNB1IP1 ANKFN1 RLN2 MMP14 SUCLG2 NES MYCN ITPRIPL2 AASS PLEKHG4 GMNN TRAM2 RND2 KIF13A LRATD2 MMRN1 PRSS48 FZD4 RHOJ ACOX2 LAMB2 GDPD2 FRMD6 GALNT10 SALL4 PMF1 DNPH1 TYMS ANKRD9 WDR18 DENND2B PARD3B BTBD17 MSN ACSF2 TRIL RAMACL GPC4 GAS1 EXOSC4 ZBTB20 ZNF521 MPST S100A4 RHOG LIN28A ALDOA NFKB2 PDCL3 CRTAP RGMA TNFRSF19 ACTA2 RDH10 NUAK2 ANXA8 ERICH6B ITPRIP OLIG2 USP43 APCDD1 RMI2 CLDN18 HLA-A SCD NRARP TP63 SELENBP1 LAMP5 NINJ2 CD37 TERT SPHK1 BRCA2 SPARCL1 TTC29 DSCC1 ADGRV1 RBP7 TAGLN2 FZD8 LYPD3 UCP2 NOTCH2 MINDY4 FEZF1 CDT1 CYP27C1 SMAD3 AJUBA CTXND1 EIF5AL1 DCST1 GCAT CCDC63 LEF1 TP53 TGDS B2M CD9 SH3TC2 P2RX6 ARSL SRY ITPKB CPLX3 TDO2 SLIT2 SPAG8 SNX33 MOB3B QKI HMCN1 GLI1 FAIM NR3C2 TAF4B ID3 HEATR5A TYR RPL22L1 ACSS3 PCDHGC3 XKR5 MDK HEG1 AGA SLC45A3 C6orf118 MAEL NUDT8 NPHP1 MUC12 PLP1 CTSO GLP1R CD58 ZIC4 STK39 RBM43 FKBP10 TRIM21 SMIM1 ACACB GGCT SLC15A5 CABCOCO1 KLLN CENPV NIT2 FZD5 CAVIN1 IFITM2 POPDC1 SRPX2 IFI44 TXK NLRP14 SATB2 ABCA13 GLO1 PABPC4L PRR18 BLM SLC15A3 TNC FBLN1 ANKRD6 GRAMD1C LRIG3 PON2 NDP BBOX1 CRISPLD1 GPC3 IFI44L SSPN CRYZ GCSH SYDE1 SNTB1 CDC42EP5 PDLIM2 SULT1A3 DHFR OMA1 SETD9 TEX26 CIBAR2 TMA16 RRS1 DSG2 OLIG1 IGFBP5 ZFP36L2 SLC6A16 TEKT1 PDGFRA AARD CDC42EP4 TRAPPC6A GLMP EPHA2 IMPA2 SCPEP1 FRRS1 TMEM123 GUCY2F MYL9 CCDC160 HAPLN4 CNP NHERF1 NLRP3 KCNG3 TRPC5OS GPR63 PRSS36 SFRP2 SLC9A3 CHRNA5 ENPP1 PLCD1 LSM4 CYP39A1 LYPD1 CCDC13 PRAG1 EPHX2 GLI3 BDH2 ZFP36L1 EFHC2 IFI6 VWA3B SPARC RNF135 PPIF GNG12 DUT KIAA1217 MRPS28 ZNF367 RGL3 FGFBP3 TMEM276 TNFRSF10D DCTPP1 TST FOXB1 HPDL SAMD15 SIM2 RPS10 INHBC THSD4 LTBP1 TPI1 PHLDB2 OCA2 RHOC HEYL PAQR4 LRRC8E C16orf86 FAS CAPG TMEM98 LFNG CDK6 RACK1 TFPI PYCR3 IGF2BP1 CIB1 GOLGA8M SLC2A10 TNFRSF13C SLC15A1 PSME1 TMCO4 PTGR1 NID1 AK7 STOX1 DDX60 HSD17B8 CASP7 UBXN10 ICAM3 COXFA4L3 DTX4 IGFBP7 NEK7 AGMO PUF60 FBXO17 SPICE1 BTN2A2 RPS9 DERL3 RPL17 SPATA24 SOX2 CFAP61 PTCH1 ITGA11 IL33 ATP10B TRDN CDK15 ANXA2 HLA-E MTTP CFAP157 OR2B6 KIRREL2 LMOD1 FEZF2 GINS2 PCDHGA5 FAH S100B COL9A3 DIPK1C LGR5 FAM237A LATS2 ADH4 HEPH DAAM2 HPS1 HSD17B2 DEK F2RL2 BCL2L12 HES4 DOCK1 NBPF10 BOC EVA1A CNTN6 KIF25 PKHD1L1 FBXL7 ORAI1 CXorf58 RPS27L SMAD6 MX1 DNAH7 ITGB5 PHF11 STK26 RPP25L PATL2 PARS2 BFSP1 LRP10 EYA1 S1PR3 TMEM17 LACC1 AQP3 ADGB ARSJ POLE2 FOXJ1 SYT10 POU5F1B SPATA4 PTPRZ1 PTX3 ADAMTS6 ABCB4 CAVIN3 PACSIN3 CDKN2B ZNF474 DAP COPZ2 TMC1 ALDH1A1 DOK1 ADH6 CROT ENTREP1 SLC7A2 SLITRK2 OAS3 MYO10 RAB38 LMCD1 PRX TMEM154 ZNF691 APOBEC3C SERPINB6 TRIP10 CYBRD1
Column: 41398_2026_4396_MOESM7_ESM.xlsx-Table_S2-Late_progenitors

Genes (1430): CECR2 GAB1 CCT3 CREB3L2 TSPO TNFRSF10D PRSS55 RCL1 BMF FGF5 PCBP4 RRS1 CHST4 B3GALT2 MRPL53 NPPA ABCC11 SLCO5A1 PRSS51 TCHH SMAD7 ABHD10 SERTM1 PHF11 CDK15 FBXL7 GGTA1 SRRT ZC3H12C DBN1 MEGF11 PLPP5 EVC2 CFAP157 STARD8 OLA1 MYO1B SPECC1 PRR5L GDI2 NUDT18 RHOBTB1 GALNT7 POLL HNRNPA1L3 CCND1 SFRP4 AKAP13 PAK3 BAZ2B EPHA4 ATP6V1G1 PLEKHJ1 ASPRV1 CCDC177 ZNF462 UTS2 NTNG2 FREM2 STX4 KIAA1755 EPHB2 TIGAR POLR3E MYOM2 PLA2G2C ADAM28 MAPKAPK2 CDH17 TFDP2 CAGE1 APOBEC4 HEY2 SMARCC1 TMEM169 GOLIM4 ACKR2 MCOLN2 RHEX OSTC LZTS1 RWDD3 SLC19A2 FYCO1 PRELP GDF15 MICAL2 LTBR WNT5B CACNA2D4 DNALI1 NKX2-8 PTPN7 PGAM2 MTAP SSBP3 DMAC2 PCBP3 BAMBI GNB3 SMOX CHADL IL17RA PC PRELID3B INPPL1 OMG ACOXL RCC2 EEF1AKMT4 TMA16 ISOC2 AASS FBXL20 SOX4 MRAP WDR83OS VMAC TLX3 INMT INSM2 CCNJL TBCA CLIC6 ZNF219 NXN SHD SLC25A31 PLIN4 STAP2 DCAF13 ARHGAP9 PDCD11 BPNT1 ZNF813 DECR1 SLC25A24 ZNF646 FAM110A PTPN13 CLIC1 ZSCAN9 MXRA7 BFSP2 RGS2 CORO1C SFTA3 RPL10 PRMT8 MYLK3 SH3BGRL SOX11 SRI ADSL SLC36A1 SIX6 C13orf42 SPINK5 VARS1 SHC1 OCA2 PID1 SH3TC2 STK32A H3C6 PSD3 BTF3 SLC12A4 NOP53 TACO1 NOS2 PLA2G4A NTF3 CDC25B ACTA1 TXNRD1 BAHCC1 FEZF2 CPT2 CHN2 PHB1 SIX3 ATG4D MOSPD1 METAP1D SLCO1A2 BTC TNFAIP1 MMP14 RIOX2 PARVA PPP1R12B NR2F2 ANKRD65 H4C11 RCN2 RPS6 FAM163A RPS10 SRRM4 C3orf52 ITPA SEC61B INO80B HHAT ASB8 MAPK7 FAM110B ZNF385A BCAN MSRB1 GPR108 REPIN1 PTTG1IP ZSWIM4 SCN11A MAMDC2 ATF7IP2 QPRT OTP EIF1AY ZBTB20 TRIM5 MEX3A C1orf216 RPL7 ADGRG6 ABAT DSP CFL2 SARS2 DUSP10 NGLY1 AMDHD1 PODN TP53I3 ARX SORCS2 CCNG2 UBE2L6 DUSP6 UBL7 IGDCC3 ETS1 NIPSNAP3B MARCKSL1 C6orf47 RPGRIP1 P2RX3 OGFOD1 TRAF4 RPS19 MSI2 CIAPIN1 SLC6A16 ARSL ACOX2 CREB3L4 RPRML JAM2 ASCL1 PLLP SERTAD4 BBS10 FAM13A CCNDBP1 RPS3 TRIM62 ANXA1 PHTF1 DLL3 PLEKHA4 RHOBTB3 RPS8 SPP1 MAP3K1 GATA2 CHMP1B FGF10 ATF7 KCNE4 TWIST1 SNTG1 TMEM100 ANGPTL1 MYO18A LIPG USP43 PTPMT1 ADH4 SEC14L5 ARLN RTRAF SIX4 RPN2 NBPF14 TP53INP1 FEZF1 CCDC8 UFC1 ADA2 PWWP3B ZMYND8 MOGAT1 FUNDC2 AKR1A1 FOXN2 PKHD1 HLA-A LRP10 RPS27 ANGPT1 RPL5 SULT1A3 CHIC2 CTBP2 DCST2 METTL1 ZNF85 TFAP2B TGM2 DNAH1 ASCL2 ANTXR2 SLC51B ABCC1 MOB3B CFAP58 SNURF LRRC3C PHF21B DPF2 PHB2 COL9A2 ZBTB42 ATP2B4 JAM3 SLC44A1 ODC1 MAF1 SPATA18 CNPY2 RHD POU3F3 SLC39A7 TESC GLUL STXBP4 ABCA5 NFIB GLP1R CNGA3 CPLX3 SGCG FRMD6 DHRS7 YES1 PDHB MRPL58 PRKG2 PHLDA1 CCR3 ZFTA GRINA EEF1D HSD11B1 RBM38 GPR157 NFIX ECE1 AFF2 NECAB3 SPTSSB MXRA8 RGS10 POU5F1B LHX1 INTS9 SULT1C4 RPL10A ZEB2 DPPA4 CARD11 C16orf89 RBM3 DDX5 SMAD6 UROD LYRM4 FRYL ZNF19 TENT5B C16orf86 FCGBP ACIN1 DISP3 MUC7 TP53BP2 ISL1 TMEM97 MSRA BTBD17 RBPJ BDH2 PPARA SNRPA CCDC144A BTN3A2 CD37 HAT1 C14orf93 HEPH CADPS2 MRPL10 CMTM6 GNG11 THTPA ACVR2A SOX9 ITPR2 ZNF775 ABCA9 DPP3 HYCC1 HSD17B13 INSM1 POLR3D SCPEP1 CHD7 LIMD2 CXCL13 GNL3 RAB20 ADAMTS8 C4orf46 FLAD1 EDA2R VAX2 MYCL ATP6V0E1 SOX1 SLC35B2 SLC18A1 ZIC1 RBMS2 LY75-CD302 GPM6B NPAP1 AKT1 SRSF3 OPN1SW CCT6A NNAT DAPK1 SACS ZSWIM5 SFT2D3 LLGL2 PHF6 SHB TRAF1 DNAAF2 BMP3 FBXO10 PBLD SERPINF1 ADAMTS7 SYNE2 RPL23 FLNC ASB2 CLDN5 H2AC6 CPVL TP53RK KREMEN1 MYO10 WHRN CEMIP2 SMTNL1 ENO3 FAHD1 IGFBPL1 BMP7 LCTL RHBDL3 ASF1A FRRS1 RPL7A FBXL14 C6orf132 TMPRSS11D NUAK2 SUFU PTAR1 RPS27L PRR4 LRRC8D CHD2 COQ9 PELI1 B3GALT1 GNG5 TMPRSS11A PBXIP1 SOX3 ANTXR1 PDLIM5 TEK LEF1 MIX23 GRAMD2A CD55 FAT2 CDKN1C ALPK1 AGTR1 ACKR3 CASP6 TJAP1 TSC22D4 PLK3 RFESD RTN3 IGFBP2 PROSER1 MGAM2 NELL2 ZMAT4 GABRR2 ZMIZ1 PLEKHA8 NKX2-1 RPLP0 TMPRSS11F PLPP2 CALCOCO1 NOL4 SOX21 TMPRSS7 MBTD1 RASSF4 SH3BP4 ITGA11 NES GLMP AMOTL2 FBRSL1 AKNA MRPL9 S100A4 CORO2B SKIDA1 SOX10 HNRNPH1 NUMBL MAN2C1 SEC11C HSPB1 SH3BP1 RDX TOX3 BCHE PNCK GRID2IP HIP1 CNTN6 UBXN1 NHERF1 RAB7B IGDCC4 FKBP10 PON1 IGF2BP1 RBM8A THOC5 USF1 CDK4 CDK2AP1 WDR45 NPSR1 ZNF844 EIF3E GPC4 PLAC9 RPS9 BHLHE22 ANAPC10 SINHCAF PSMB9 MCTP2 STON1-GTF2A1L RPS15A ARHGDIB DOCK6 CDC42EP4 SKOR2 PARM1 PSMB2 ABCF2 EIF3G LOC122455342 SCHIP1 UCP2 ANO7 JKAMP VAX1 CNIH4 RBM24 RFXANK KDM5B SLC9C1 KSR1 ZHX1-C8orf76 TRIM36 ILDR2 SLC35B1 APEX1 TFF3 NPM1 OOSP3 AKR1C3 CFAP45 C12orf42 SERPINB1 SMIM5 TIPE3 PIK3AP1 RNF144B SALL4 EGLN3 TMEM253 RFX5 OMA1 WDR72 TAF8 PIEZO2 SLC24A2 TEAD3 RMP64 NRCAM HEPHL1 RCOR2 TET2 LNX2 HARBI1 PRICKLE1 HEPACAM2 ARL9 KRT8 RPL17 AKT3 MAP3K20 CAPNS1 ABT1 KCNQ1 BORCS6 SERINC5 EIF5AL1 KLHL25 LOXL1 ZNF816 BCL6 SPATA16 RPS23 PAH SMARCE1 PACC1 RP9 LIFR BLOC1S4 DOK7 MRM3 LCA5 SLC22A3 ANO1 SLC16A1 SAP30 ENY2 WT1 FKBP7 SLC25A13 APOM CDR2L NOB1 SMAD9 POU4F1 RTKN PCDHB15 TMEM98 MEX3D RWDD2A PANO1 DYRK4 RAB30 RNF212B MAN1C1 FAM32A GRHL2 HSD17B11 TCEAL9 CHD6 SS18 ATE1 PLOD2 ARK2C ATP5MGL SLC22A31 CFAP95 KLHL13 SNAI1 C2orf81 PIK3R3 PLCD1 MAN2A1 SOX5 SPHKAP EEF1G LEPROT TOB1 SLC35D2 MXD4 RFX4 FIGNL2 CDC73 HNF4G RASL11A HUNK ENTREP1 EYA2 DDIT4 DCTD ZMAT3 BEST3 ZNF100 COBLL1 SHOX2 PCCB BYSL RBM43 HNRNPA1 TMSB4X ADAM12 SUSD1 FBLN5 ABCA1 SLX1A MRPL38 DPH2 SDSL VWA5B1 RARA OTX2 STXBP3 CLNK PTH2R CRYBG3 KATNB1 TAL2 COL12A1 PAPLN ASAP3 MBNL2 AATF PDCL3 CLCN5 GPBP1L1 CYP39A1 KMT5C POU3F4 ABTB2 COLGALT2 SP9 OVOL3 RPS2 ZNF286A MAGEA4 SLC45A3 TPP1 KDM4A LIMD1 PIP5K1C COL11A1 LRRC53 IL5RA GLOD5 LRP5 EPS8L1 ZNF668 IRF7 FGD4 LDLRAD3 HEYL CASZ1 NPTX2 PARL MAP1A SPATA9 OLIG2 ZKSCAN7 GLIPR1L1 PTPRZ1 ADAMTS9 ZSCAN29 RPL30 NFKBIA RNASEL PCDHGC3 TSPAN11 LRRIQ4 RCBTB1 VASP PDZRN3 ARRDC4 ZNF385D CALCRL HSPA2 NEK7 AVIL RGS8 ABRACL LOX ARHGEF2 EFS CYP19A1 CD81 SCAMP2 GREB1L HERC6 MYCN PUS7 PPFIBP2 ARHGAP23 MIMS2 PEX19 CDCA7 TGIF1 RRP9 MYH14 INO80C GFRA1 ZNF616 NRP2 RND3 ADGRA1 BTG1 PREX1 AKR1D1 ZNF610 TXNIP CITED2 RACK1 THBS2 ABCB11 PPP1R36 CYTH2 HYAL2 ZNF431 RPSA NDUFA7 DOCK1 MFSD2A CAPN6 NRIP2 DKKL1 DAPL1 PTBP3 PCMTD1 JOSD2 WDR35 SPPL2B ATOH8 ZNF816-ZNF321P SUPT4H1 RPS11 EPHB1 NKX6-2 GLDC PDGFC PCDHB13 ACSS1 TMEM86A MTMR10 TIMM8B CASTOR1 SLC25A18 MAT2B HDAC9 MX2 FBLN1 SPATA45 SELENOP SEC22B IGSF11 JCAD MSI1 TP53 MFNG TAGLN3 SCP2 HCRT CDKN1A VWDE LRP4 NHSL1 CASD1 KANK4 ELAVL4 ADAM7 NLRP14 PHACTR2 TMEM204 CLP1 HSPBAP1 ACAA2 PLA2G3 YTHDF2 TOMM22 AGPAT5 LSM7 TLE1 MBOAT4 SERPING1 CCDC85B ADH6 SOX13 ST8SIA5 PLS3 KDM3A DGKB SSR4 LRRN1 RPL18A SALL3 TPM2 ALDH9A1 SBNO2 AHCY SSTR3 PMEPA1 HDIP1 POF1B RGR HEATR1 ITGA5 MPPED1 OLIG1 PTRHD1 MTCL3 LZTS2 NGF RPAIN TCF4 RPS7 PTCHD4 C6orf52 SPRY1 RPS4Y1 FAM227B PPP1R3D ZNF480 AFDN RDH5 TGIF2-RAB5IF ITGB8 KDM6B NKAIN4 PLBD1 SYT17 MED9 TM4SF20 CCDC88C ZNF488 TTYH2 PHLDB2 MGST2 SULT1A2 TCN2 RPUSD4 FERMT1 SOX8 DLX6 ETV1 TIGD3 KAT2B TRIL HK2 RPL36A RTL1 C5orf63 EBLN2 CORO1B HRH3 CTDSP2 PPP1R17 CYYR1 STC2 HNRNPAB TSBP1 MINDY1 LDHB NPL SUPV3L1 KCNH8 THNSL2 MAP2 SH3BGRL3 ADI1 TTC38 TTLL2 GPRC5C CYP1B1 CKB GPR173 TIMM50 PSMB6 CFAP299 PINX1 SYT2 DLK1 A1CF GNG10 INAVA RNF38 OTX1 ZNF609 ZCCHC24 CD2BP2 ATP5MC2 TSKU STK38L SORL1 TEAD1 PATZ1 AAMDC FBXW7 CD9 TSPAN6 TCF3 CCDC178 GSX1 TMEM123 GPR39 SLC26A7 IGF1R MRPL15 MYD88 FAM221A SHKBP1 NME1 PLCE1 TSPAN12 PDE8B TMEM38B CRIPT ZNF423 DLL1 DLX2 KMO PABIR1 MB21D2 CDH15 PAFAH2 FRAT1 TRIM8 RHOJ LAPTM4B OR2B6 RAB34 RP1L1 ELF1 ZNF43 VEGFD SPAG8 RABGGTB ZEB1 SLC16A2 MPDZ ZNF763 BSG HOMER3 EMC4 SERTAD3 HYKK ARAP1 PPP1R14B PTPN21 CXXC4 GSTZ1 AMBP LTA4H DSC2 ABCG1 HNRNPM BTG2 ABRAXAS1 FAM124A LYPD5 MASP1 SHBG COMT SELENBP1 CD151 NEURL2 DDX52 B4GALT7 CYSRT1 ZNF491 RFX3 LMO1 RPL3 FOXO3B ADGRV1 SOX6 CNTN4 WDR81 SLCO4C1 MED20 IGFBP5 IGF2BP3 DNAAF19 UBE2E1 RNF13 HBP1 GADD45G SLC4A4 STK33 MRPL50 EPOR GPR50 FZD3 SVIL CPAMD8 DPYSL4 ZNF660 TSLP TGIF2 LGR5 TRAPPC6A TSPAN33 IRX1 ERV3-1 ZSCAN23 PRDM7 RASD1 IGF2R EDNRA BTN2A2 RAB3IP CLDN3 TM7SF2 PRAG1 SIM2 FOXD2 RHCG TVP23B FGFRL1 MCM9 PI15 PHF21A NEURL1B MAML2 HIF3A ZNF253 SNX33 TMEM131L ETV6 MYT1 MKNK2 SMIM1 SPATA4 ADH5 COA4 AR HEMK2 ABHD1 GRAMD2B RFTN2 STRADA ZBTB18 PHYH LAPTM4A ITPRIP SPON1 FGD3 RPL19 EPHA2 NCKAP5L PLEKHG1 HLA-E PHYKPL CEP83 GHRH FOXN3 VCP OR2F1 ZNF66 CYBA MPST EIF4A1 DNAJC5G DST PRSS23 MFGE8 TRPT1 KDM7A POU3F1 SEMA3E TJP1 INKA2 GSE1 RAB31 TEP1 RPS14 TNFRSF10A DLX5 UNC5C IRX2 NINJ2 RHOF KITLG UCP1 BAG1 NEUROG1 PES1 C1QL3 CCNJ C4orf51 VMA12 ZNF707 HYOU1 RNF122 SNX25 MRPL42 STAT4 TFAP2E H2AC25 VDAC2 FRMD4B MPPED2 TMEM255B GSX2 SSR2 DYRK1B STC1 NCOR2 EMC10 ZDHHC22 LEPR BNC2 COL9A3 EBF3 CDC34 CCND2 RAB9A ZNF708 HID1 PDPN SULF1 TNR IRF2 LLGL1 ESRRA AKT1S1 LONRF3 PHC2 RGS16 HDC ERCC1 KLHL24 KHNYN ADA CMTM3 TMPRSS5 ACAP3 TSG101 MBIP CDC14A EIF3M EEF1A1 RAB13 FOXD1 WBP1 CCDC63 DACH1 RPS25 PROX1 SLC14A1 ZNF827 INPP5D EIF3D CR1 RPL6 RPL22 DUSP1 TMLHE SNCAIP NEK8 PLCXD2 RIDA OLFML2A SPMAP2L FOXG1 GXYLT2 IMMP2L UBB CR1L CCNE2 PAX2 FLI1 ATG13 STK39 ST18 COMMD5 PIK3IP1 ZNF3 MAP6 SP3 DLX1 ERICH6B FCGRT HFE APCDD1 CRX TCF7L2 CER1 KLF4 ZFAND6 SLC22A1 NIN DDR1 ATOSA BTN3A3 ANGPTL2 MLLT10 MRPL16 C11orf65 PCDHB2 SEPSECS MYL12A PON2 ECHDC3 DMRTA1 FNDC5 SMOC1 SLC25A12 ZNF486 PRDX1 FKBP14 RPL12 OR6A2 TSPAN19 SETD9 YIPF6 ABHD17B RIC3 TAMALIN NDUFB5 HPS1 HIGD1A BAZ1A ADGRA3 PFAS NACA CDK6 KLHDC8A TMEM216 ARHGEF9 ENTHD1 FMC1 CRNKL1 HES6 MDK C1RL SALL1 FRMPD1 TMEM263 GCNT2 NCOA3 PNRC1 FAM53B CNTNAP3C ZFYVE1 CRB1 NOTCH1 LRCH1 GBE1 PGBD2 MATN3 CCDC169-SOHLH2 EXOSC4 FBXO32 USB1 ME3 FGD6 EYA4 B3GLCT TMEM154 NDUFA9 BCL7A HELT RAG1 HSD17B8 ZNF852 TNFAIP3 CARD18 PTPRB DPYD ZSCAN16 PSEN1 SUCLG2 SLC6A8 OS9 GNGT1 UBALD2 PTF1A RAG2 GLCCI1 CST3 SCRG1 NTN4 EXTL3 CCNB1IP1 CFLAR BARX1 LMNA ZIC4 TEAD2 KIF19 TSNAX
Column: 41398_2026_4396_MOESM7_ESM.xlsx-Table_S2-Nascent_neurons

Paper: PMC13774439 (part 3 of 4)
